Paper: PMC6566089
Gene lists read by software from the paper's tables and supplementary files (Rummagene). Names were converted to human gene symbols, whatever the organism studied; row order is not kept.

Column: etm-18-01-0373.nxml--Gene
Caption: the function of CCL3, CCL4, CXCL9, TNF-α, IL-1β, and FOS is associated with epilepsy (**Table IV**)  Functions of chemokine genes in epilepsyCCL3CCL4CXCL9TNFIL-1βFOS
Genes (5): CCL3, CCL4, CXCL9, FOS, TNF
